Paper: PMC11889587
Gene lists read by software from the paper's tables and supplementary files (Rummagene). Names were converted to human gene symbols, whatever the organism studied; row order is not kept.

Column: mmc1.pdf-1-Target; mmc4.pdf-29-Target
Genes (15): LRP1, PARP12, GBP4, ATP8B1, IFI30, RIGI, TMEM140, IL7, SETDB1, CD74, ISG15, CXCL10, RASSF4, CD274, GBP2
